Paper: PMC11655306
Gene lists read by software from the paper's tables and supplementary files (Rummagene). Names were converted to human gene symbols, whatever the organism studied; row order is not kept.

Column: JCMM-28-e70225-s001.xlsx-Sheet1-name
Genes (186): ACP2, LAPTM4A, AP3S2, ATP6V0D1, CHMP3, LAMP3, CYLC1, CHMP5, GALC, ADRB2, AP1B1, AP3B1, SMPD1, VAMP2, ABCB9, IDUA, AP3S1, NEU4, LRP2, BCL10, GM2A, CD68, CTSV, CLTB, DNM2, MPO, CD164, ACP5, ATP6V1H, HLA-DRA, AP3B2, M6PR, HPS1, ARSA, GBA1, AP1G1, AP1M1, AZU1, CTNS, ATP6AP1, CXCR2, PSAP, SRGN, SLC17A5, HGS, ATP6V0A4, GAA, CLVS2, SLC11A2, MFSD8, ATP6V0A1, ATP10B, LAMP2, NPC1, GGA3, HYAL1, ACR, RAB9A, KCNE1, CTSB, SPACA3, ATP6V0A2, CLN5, ATP6V0D2, BLOC1S1, CTSZ, STS, CTSK, CTSS, PLA2G15, CD63, RAB7A, GLA, TYR, GGA2, CHMP4C, LAPTM5, CHMP7, GGA1, AP1S3, CLVS1, CLN3, DNASE2B, LAPTM4B, CTSF, AP3D1, IGF2R, IDS, HEXA, HEXB, CTSL, ATP6V0B, VAMP8, TPP1, CHMP4A, SH3GL2, USE1, HSPA8, AP1M2, ENTPD4, NEU1, SGSH, CHMP6, GNPTAB, AP3M2, CHMP1A, ABCA2, GUSB, LIPA, CORO1A, TSPAN8, NAGLU, CHMP2A, KCNE2, HLA-DOB, CHMP2B, CTSH, MANBA, MYO7A, RAB14, HYAL2, ARRB1, SUMF1, CHMP1B, CTSC, ANKRD27, SCARB2, PPT1, AP3M1, PSAPL1, SORT1, TIAL1, TOM1, CTSE, VPS45, USP6, CTSD, TOM1L1, TRIM23, CLTC, ASAH1, CLTA, NAGPA, LAMP1, NPC2, VAMP7, MAN2B1, ARF1, KNL1, DNASE2, GLB1, CTSW, CTSA, PPT2, LGMN, AP1S2, SLC11A1, NAPSA, CLTCL1, ARSB, CTSO, USP4, HPS4, IFI30, USP5, FUCA1, TXNDC5, RAMP3, AGA, CTSG, HGSNAT, GNS, ARSG, TCIRG1, AP1S1, RAMP2, VAMP4, CHMP4B, DNAJC6, ATP6V0C, SFTPD, NAGA, GALNS, GNPTG, MCOLN1, AP1G2

Column: JCMM-28-e70225-s001.xlsx-Sheet2-name
Genes (191): SGSH, IDUA, PSAPL1, ENTPD4, ATP6V0D1, HEXB, CTSA, AP4B1, ACP5, CTSD, ATP6V0A4, TOM1L1, NAPSA, CYLC1, AP3M1, ATP6V1H, GM2A, GLA, SH3GL2, LAPTM4B, MPO, USP4, AP4E1, ASAH1, ATP6V0C, AP4S1, KCNE1, CLTA, KCNE2, AP1G1, PPT1, TIAL1, TYR, USE1, RAMP2, APP, AP1S1, TXNDC5, TRIM23, SCARB2, MYO7A, CHMP6, HSPA8, NEU1, ABCB9, GBA1, FUCA1, ADRB2, CXCR2, CHMP5, HYAL2, LAPTM4A, CTSZ, CHMP4B, CTSH, AGA, AP3B2, ARSA, CTSK, AP1B1, CTSV, CTSW, GALNS, CLN5, CD68, NPC2, GLB1, RAB7A, TCIRG1, MCOLN1, CORO1A, CHMP2B, HPS4, IDS, ARRB1, GGA2, NAGPA, AP4M1, STS, RAB14, NAGLU, SMPD1, USP6, HEXA, LIPA, BCL10, AP3D1, CTNS, VPS45, ATP6V0B, CTSS, HPS1, AP3S2, ARSG, AP1G2, HLA-DOB, IFI30, MFSD8, LGMN, TPP1, AP3M2, AP1M1, HGSNAT, PPT2, CLVS1, DNAJC6, GGA1, SLC11A2, ARF1, ATP6V0A1, AP1S3, SLC11A1, CTSO, HGS, SRGN, VAMP4, AP1S2, M6PR, AZU1, CTSF, CHMP1A, DNASE2B, RAB9A, SORT1, CHMP2A, VAMP2, RAMP3, CTSB, NPC1, LAMP2, SFTPD, ATP10B, NAGA, CLVS2, ACP2, ATP6V0D2, BLOC1S1, USP5, SUMF1, GGA3, GALC, ATP6V0A2, ANKRD27, TSPAN8, CD164, KNL1, NEU4, GNS, PLA2G15, SPACA3, CD63, HLA-DRA, CLTC, CHMP4A, GNPTAB, VAMP8, CLTCL1, AP3S1, CHMP7, AP3B1, ARSB, CHMP4C, LAPTM5, CTSC, GAA, IGF2R, MANBA, GNPTG, LRP2, ATP6AP1, CTSE, CHMP3, DNASE2, GUSB, AP1M2, CLN3, HYAL1, CTSG, SLC17A5, ABCA2, TOM1, DNM2, CLTB, LAMP1, ACR, CHMP1B, CTSL, PSAP, LAMP3, VAMP7, MAN2B1
